Source: Rummagene, which extracts columns of genes from supplementary tables. Genes are given as human symbols even where the study used another organism, and not in the table's order.

Genes (6): ATP5PF, F2, F3, F5, F7, F8
Column: fgene-13-898860.nxml--Fetal_sample_number

Paper: PMC9280075
